Source: Rummagene, which extracts columns of genes from supplementary tables. Genes are given as human symbols even where the study used another organism, and not in the table's order.

Genes (6): GSTK1, EPHB6, SPIC, TRPV5, CD163, NANOG
Column: mmc25.xlsx-Sheet1-Unnamed_21
Caption: Supplementary Table S24Genomic selective regions identified of crested cushion

Genes (10): NANOG, CYYR1, EPHB6, SPIC, TRPV5, GSTK1, RFC1, MAN1A2, CD163, APP
Column: mmc24.xlsx-Sheet1-Unnamed_16
Caption: Supplementary Table S23Genomic regions identified as candidate divergent regions (CDRs) of crested cushion

Genes (13): GSTK1, NANOG, CYYR1, NAALADL2, CD163, RFC1, TRPV5, EPHB6, DIP2C, DNM3, PIGC, GRIK1, NTRK3
Column: mmc21.xlsx-Sheet1-Unnamed_13
Caption: Supplementary Table S20Genomic regions with selection signals during CC duck domestication

Paper: PMC10787023
